Paper: PMC8186814
Gene lists read by software from the paper's tables and supplementary files (Rummagene). Names were converted to human gene symbols, whatever the organism studied; row order is not kept.

Column: pbio.3001279.s008.xlsx-Fig_2E_and_S2D_Fig-Unnamed_3
Caption: **S2 Data**  Numerical data underlying Fig 1 and S2 Fig.Excel spreadsheet containining in separate sheets the numerical data underlying Fig 2E and 2F and S2D and S2E Fig, S2A, S2B and S2C Fig, respectively.(XLSX)  Click here for additional data file
Genes (6): MAB21L3 DIO2 UBA7 DIO3 ACKR2 CENPX
